Paper: PMC7597195
Source: Rummagene, which extracts columns of genes from supplementary tables. Genes are given as human symbols even where the study used another organism, and not in the table's order.

Column: entropy-22-01097.nxml--Unnamed_0
Genes (11): F5, F2, F9, F8, F12, F7, MAMLD1, ATP5PF, F11, F3, F10
